Paper: PMC10960003 (part 1 of 3)
Gene lists read by software from the paper's tables and supplementary files (Rummagene). Names were converted to human gene symbols, whatever the organism studied; row order is not kept.

Column: 41467_2024_46525_MOESM2_ESM.pdf-10-gene
Genes (38): ABCC8 ADCYAP1 ARX CD9 CLU DLK1 ERO1B FAP FFAR4 G6PC2 GC GCG GLS GSN HADH HHEX HIGD1A IAPP IGF2 INS INS-IGF2 IRX2 LEPR NPTX2 PAX6 PCSK1 PCSK2 PEBP1 PFKFB2 PPY SCGN SERPINA1 SLC30A8 SLC7A2 SPINT2 SST TM4SF4 TTR

Column: 41467_2024_46525_MOESM3_ESM.xlsx-sheet1-Unnamed_0
Genes (846): A1CF ABCB1 ABHD12 ABHD15 ABLIM1 ABTB3 ACADVL ACAT2 ACLY ACP1 ACTB ACTG1 ACTN1 ACVR1C ADA2 ADCY1 ADGRG1 ADGRG2 ADGRG5 ADORA2A AGFG1 AGT AHCYL1 AK2 ALDH1A1 ALPK3 AMACR ANAPC11 ANG ANK2 ANXA11 ANXA2 ANXA4 ANXA7 AP1S2 APH1B APLP1 APOH ARCN1 ARF3 ARFGEF3 ARHGAP1 ARHGEF12 ARL3 ARPC1B ARPC3 ARRDC4 ARSA ARX ASAH1 ASPH ASS1 ASXL3 ATP13A3 ATP1A1 ATP1B1 ATP1B3 ATP2A2 ATP2B1 ATP2B4 ATP5F1B ATP5F1D ATP5F1E ATP5IF1 ATP5MC1 ATP5MC2 ATP5MC3 ATP5MF ATP5MG ATP5MK ATP5PF ATP6AP1 ATP6AP2 ATP6V0B ATP6V0E2 ATRAID ATXN2 B2M BACC1 BACE1 BACE2 BCAP31 BCAT2 BEX1 BEX3 BLOC1S6 BNIP3 BSCL2 BSG BTBD3 BTG1 BTG2 BUD23 C12orf75 C19orf53 C1orf122 C2CD4A C2CD4B C6orf62 CACNA1A CACNB2 CALM1 CALM3 CALR CALY CAMK2G CAMK2N1 CAPNS1 CAPZA1 CAPZB CBX6 CCDC86 CCT4 CD151 CD164 CD36 CD44 CD46 CD59 CD63 CD74 CD81 CD82 CD99 CD99L2 CDC42 CDC42EP3 CDH1 CDH10 CEP126 CERCAM CERK CES3 CFC1 CFC1B CFL1 CHCHD2 CHGA CHGB CHID1 CHKA CHMP2A CHST9 CIAO2B CIB1 CITED2 CKMT1A CKMT1B CLDN7 CLIC1 CLU CMTM6 CMTM7 CNIH2 CNIH3 CNNM1 CNPY2 CNR2 CNTN1 CNTN4 COA3 COL27A1 COTL1 COX17 COX6A1 COX6B1 COX6C COX7A2 COX7C COX8A COXFA4L3 CP CPE CPLX2 CPNE3 CPNE8 CRELD2 CRH CRIP2 CRYBA2 CSDE1 CSGALNACT1 CST3 CTNNA1 CTSA CTSB CTSD CTSZ CUTA CYB5R3 CYSTM1 DAPK2 DBI DDX21 DEPP1 DHCR7 DIP2C DNPH1 DPM3 DPP4 DPP6 DUSP1 DUSP5 DZIP3 ECH1 EDIL3 EEF1A2 EEF1B2 EEF2 EGFL7 EGR1 EI24 EIF4A2 EIF4EBP1 EIF4H EIF5A ELAPOR1 ELF3 ELL2 ELOVL5 ELP4 EMC1 EMC10 EMC7 ENO1 ENPP1 ENPP2 ENSA EPCAM ERG28 ERGIC3 ERP29 ESYT1 ETFDH ETV5 EZR F10 FABP5 FADS1 FADS2 FAM107B FAM110B FAM222A FAM241A FAM3B FAP FAU FBXW11 FCGRT FDFT1 FDPS FEV FFAR1 FGFR1 FKBP11 FKBP2 FLNB FNDC3A FNIP2 FOS FRRS1L FSTL5 FTL FUCA2 FXYD3 FXYD5 FXYD6 FZD3 G6PC2 G6PC3 GAA GADD45G GAPDH GC GCG GCH1 GCNT1 GDA GGA2 GHITM GLB1 GLS GLUL GNAI1 GNG2 GNG4 GNG5 GNPTG GNS GPAA1 GPC6 GPR119 GPX3 GPX4 GRAMD4 GRIA3 GRK3 GRN GRSF1 GSTA1 GSTA4 H1-10 H2AJ H3-3B HDLBP HEXA HGD HIGD1A HIGD2A HINT1 HIPK2 HLA-A HLA-B HLA-C HLA-DQA1 HLA-E HMGB3 HMGN2 HOOK1 HPN HPS1 HS3ST3B1 HS6ST3 HSD17B12 HSD17B14 HSP90AB1 HSP90B1 HSPA1A HSPA8 HSPB1 HSPD1 HTATSF1 ID4 IDI1 IFI30 IFIH1 IFIT1 IGF1R IGFBP2 IGFBP7 IL1R1 IL6R IMMP1L IMPA2 INHBA INSIG1 INSR IRX2 ITFG1 ITGB1 ITGB8 ITM2B ITPK1 ITPR1 IVNS1ABP JTB JUN JUNB JUND KANK1 KCNA5 KCNC4 KCND3 KCNH6 KCNIP1 KCNJ2 KCNJ3 KCNJ6 KCNK16 KCNK17 KCNMA1 KCNMB2 KCTD12 KDELR1 KIAA1217 KIAA1328 KIF12 KIF13A KIF5B KLF6 KLHL41 KLHL42 KRTCAP2 LAMA5 LAMB1 LAMP1 LAMP2 LAPTM4B LASP1 LBH LCLAT1 LDHA LDLR LDLRAP1 LIMA1 LIMCH1 LMCD1 LMNA LOXL4 LPP LRATD1 LRP11 LRPAP1 LRRC75A LRRFIP1 LSS LTAP1 LTBP3 MAFB MAGED1 MAGED2 MAMLD1 MAN1A1 MAN2A1 MANF MAOA MAOB MAPRE1 MARCKS MBD4 MBOAT2 MBOAT4 MBOAT7 MCOLN3 MDH2 MDK MIA2 MIF MIMS2 MLIP MLLT11 MMP16 MOB1B MORC4 MPC2 MRC1 MRFAP1 MSMO1 MTMR7 MTRFR MUC13 MYDGF MYH10 MYL6 MYO10 MZT2A MZT2B NAA20 NAA38 NAXE NBDY NBL1 NDRG1 NDUFA1 NDUFA7 NDUFAF3 NDUFB11 NDUFB2 NDUFB4 NDUFB8 NDUFB9 NDUFC1 NDUFC2 NEDD4 NEDD9 NENF NEURL1 NFKBIA NFKBIZ NHERF1 NHSL1 NICOL1 NISCH NME1-NME2 NME2 NME4 NME7 NNMT NOL4 NOMO2 NOMO3 NOPCHAP1 NPC1L1 NPC2 NPM1 NPNT NPTN NR4A1 NR4A3 NRP1 NT5DC3 NUCB1 NUCB2 NUCKS1 NUDC NUPR2 OAZ1 OCRL OGT OR6J1 OS9 OST4 P2RX4 P4HA2 P4HTM PABPC1 PALLD PAM PAPPA2 PAPSS2 PARM1 PARVB PAX6 PCBD1 PCBP1 PCBP2 PCDH17 PCP4 PCSK2 PDCD4 PDE3B PDHA1 PDIA3 PDIA6 PDK3 PDK4 PDLIM1 PDXDC1 PDZK1 PEBP1 PEG10 PEMT PFKP PFN1 PFN2 PGAM1 PGAP6 PGR PGRMC2 PHACTR2 PHKG1 PHTF2 PIGT PKM PLCE1 PLCXD3 PLD3 PLEKHB2 PLIN2 PLIN3 PLK2 PLOD3 PLP2 PLPP5 PLPPR1 PLPPR4 POPDC3 PPIA PPIB PPM1K PPP1R15A PPP1R1A PPP2CB PPP2R1A PPP2R2B PPT1 PRDX2 PRDX3 PRDX4 PRDX5 PRPS1 PRSS2 PRSS3 PRXL2A PRXL2C PSAP PSMB1 PSMB4 PSMB6 PSME1 PSME2 PTGDR2 PTGER3 PTK2 PTMA PTMS PTP4A1 PTP4A3 PTPRN PTPRN2 PTPRS PTPRT PYROXD2 QDPR QSOX1 RAB11A RAB11FIP1 RAB1A RAB27A RAB29 RAB3B RAB3GAP2 RABAC1 RACK1 RAD54L2 RAN RAP1GAP2 RAP2B RBM47 RBX1 RCAN2 REC8 REEP4 REG1A RFX6 RGS4 RHOA RHOB RIMBP2 RIN2 RNASE4 RNASEK ROBO2 ROMO1 RPL11 RPL12 RPL13A RPL18A RPL27 RPL3 RPL30 RPL36A RPL38 RPL41 RPL7A RPL8 RPLP0 RPLP1 RPS15 RPS16 RPS17 RPS18 RPS19 RPS2 RPS24 RPS6KA3 RPS7 RPSA RRBP1 S100A10 SACS SAMD5 SAT1 SCAMP1 SCARB1 SCD SCG2 SCG5 SCGB2A1 SCGN SCP2 SDC2 SDF2L1 SEC22B SELENOF SEM1 SEMA3E SEMA5A SENP7 SEPTIN9 SERF2 SERPINA1 SERPINA10 SERPINE2 SERPINI1 SEZ6L SEZ6L2 SGCB SGPL1 SH3BGRL3 SH3GL2 SH3KBP1 SH3RF1 SIL1 SIPA1L3 SLC22A17 SLC25A1 SLC25A39 SLC25A5 SLC25A53 SLC29A1 SLC29A4 SLC30A8 SLC37A4 SLC38A10 SLC38A4 SLC39A1 SLC3A2 SLC40A1 SLC4A10 SLC50A1 SLC5A1 SLC7A14 SLC7A2 SLC7A8 SMARCA1 SMARCA2 SMCO4 SMIM24 SMOC1 SNRPB SNRPG SNRPN SNU13 SNX22 SOD2 SORBS1 SPATS2L SPC25 SPCS1 SPINK1 SPINT2 SPOCK3 SPTSSB SQLE SQOR SRPRA SSR1 SSR2 SSR4 SSTR2 SSX2IP STAT4 STC2 STMN1 STMN2 STT3B STXBP1 SUMF2 SURF4 SYNDIG1 SYNGR4 SYT5 TAGLN2 TAPBP TBC1D30 TBC1D9 TECR TENT5A TENT5C TGM2 TIMP1 TJP2 TLCD4 TM4SF1 TM4SF4 TMBIM1 TMBIM6 TMED10 TMED3 TMED4 TMED8 TMEM106C TMEM147 TMEM14A TMEM164 TMEM176A TMEM176B TMEM178B TMEM179B TMEM236 TMEM256 TMEM258 TMEM260 TMEM45B TMEM54 TMEM59 TMEM60 TMEM9 TMSB10 TMSB4X TNFRSF21 TNFSF10 TOMM6 TOX3 TP53I13 TPD52 TPI1 TPM3 TPM4 TPP1 TPPP3 TRAK1 TRMT112 TRNP1 TSPAN2 TSPAN7 TTC8 TTR TUBA1A TUBA1B TUBA1C TUBA4A TUBB TUBB4B TUSC3 TXNDC11 TXNIP UBA52 UBB UBL5 UCP2 UQCR11 UQCRB UQCRQ USH1C VDAC1 VDAC3 VDR VEGFA VGF VIL1 VIM VKORC1 VPS37A VPS41 VSTM2L VWA1 VWA5B2 WBP11 WDR83OS WFS1 WIPF3 WNT4 WSB1 YBX1 YIPF2 YIPF6 YWHAB YWHAQ ZDHHC14 ZFP36 ZMPSTE24 ZNF331 ZNF562 ZNF618

Column: 41467_2024_46525_MOESM4_ESM.xlsx-sheet1-Unnamed_0
Genes (1790): AACS AARS1 ABAT ABCA3 ABCA5 ABCC8 ABCG1 ABHD10 ABHD15 ABHD2 ABHD3 ABLIM1 ABR ABRACL ACADSB ACAT1 ACLY ACP3 ACSL1 ACSL3 ACTB ACTG1 ACVR1 ACVR1B ACVR1C ADAMTS2 ADAR ADCYAP1 ADGRG1 ADH5 ADM ADSS2 AEBP2 AFF1 AFF4 AGO1 AGT AGTPBP1 AHCTF1 AHCYL1 AIDA AKAP11 AKAP17A AKR1A1 AKT1 AKT3 ALCAM ALDH1A1 ALDOA ALDOC ALG2 ALG5 ALKBH5 ALOX5 AMACR AMPD2 ANAPC16 ANKMY2 ANKRD10 ANKRD11 ANKRD12 ANKRD36B ANKRD40 ANKRD6 ANO5 ANP32B ANP32E ANXA11 ANXA2 ANXA5 AOPEP AP3B1 APC APCDD1L APLP2 APMAP APOBEC2 APOL2 APOOL APPL1 APPL2 ARB2A ARCN1 ARF4 ARF6 ARFGEF2 ARG2 ARHGAP18 ARHGAP44 ARHGEF3 ARID1B ARID2 ARID5B ARL1 ARL4C ARL4D ARL6IP5 ARL8B ARLN ARMC10 ARMCX3 ARPP19 ARRDC3 ASAP1 ASB3 ASB9 ASNS ASPH ATAD3C ATF1 ATF3 ATF4 ATF6 ATG10 ATG2B ATG3 ATL3 ATM ATP11A ATP1B1 ATP1B3 ATP2A3 ATP2C1 ATP5MC3 ATP6AP1 ATP6AP2 ATP6V0E1 ATP6V0E2 ATP6V1A ATP6V1B2 ATP6V1C1 ATP6V1D ATP6V1E1 ATP6V1G1 ATP8A1 ATRNL1 ATRX ATXN1L ATXN2 AXL B3GNT7 BACE2 BACH1 BAG3 BAG4 BBX BCAS2 BCAT2 BCL9 BEST1 BEX3 BFAR BHLHE40 BHLHE41 BICD2 BLOC1S2 BMF BMI1 BMP5 BNIP3 BNIP3L BOD1L1 BRI3 BROX BTBD3 BTBD8 BTF3 BTF3L4 BTG1 BTG3 C12orf75 C14orf132 C15orf61 C19orf25 C1D C1QL1 C1orf116 C21orf91 C22orf42 C2CD4A C2CD4B C2orf69 CABP7 CACNA1D CACNA1H CACNA2D1 CACUL1 CACYBP CADM1 CADPS CALD1 CALM1 CALM2 CAMK2N1 CAMLG CANX CAPN13 CAPN2 CAPZA1 CARMIL1 CASC3 CASP2 CASR CBFB CBR1 CBX1 CBX3 CBX4 CBX5 CBX6 CBX7 CC2D1B CCDC28A CCDC6 CCDC86 CCNB1IP1 CCND1 CCND2 CCNG1 CCNG2 CCNI CCNY CCPG1 CCSER2 CCT3 CCT4 CCT6A CCT8 CD164 CD200 CD24 CD9 CD99 CDC37L1 CDC42BPA CDC42EP3 CDC42SE2 CDC50A CDC5L CDCP1 CDH2 CDH6 CDK14 CDK5R1 CDK6 CDKN1A CDKN1B CDKN1C CDR2 CDS2 CDV3 CEBPB CEBPG CENPC CERK CFAP20 CFAP36 CFAP97 CFC1 CFC1B CFL2 CHCHD2 CHD4 CHD7 CHGA CHL1 CHMP1B CHN1 CHORDC1 CHP1 CHPF CHST9 CHURC1 CIB1 CIRBP CIROZ CISD2 CITED2 CKB CLASP2 CLCN3 CLCN4 CLDN12 CLDN7 CLEC2D CLGN CLINT1 CLIP1 CLK1 CLTA CLTC CLTRN CMPK1 CMTM6 CMTM8 CNBP CNEP1R1 CNIH2 CNKSR2 CNOT7 CNOT9 CNP CNRIP1 CNTN4 COBLL1 COMMD10 COPRS COPS2 COPS4 COPS7A COTL1 COX15 COX20 COX4I1 COX7A1 COX7A2L COX7C COXFA4 CPD CPE CPEB4 CPLX2 CPNE4 CRBN CREBRF CSDE1 CSNK1A1 CSNK2A2 CSTB CTBP1 CTBP2 CTDSP2 CTNNA1 CTSB CTSD CTSV CXADR CXXC4 CXXC5 CYB5R1 CYP27A1 CYP2U1 CYP4V2 CYP51A1 CYYR1 DAAM1 DAD1 DARS1 DAZAP2 DBI DCBLD1 DCP2 DCUN1D4 DCX DDI2 DDIT3 DDIT4 DDOST DDX21 DDX3X DDX3Y DDX5 DEPP1 DGKB DGKD DHCR7 DHRS2 DHRS7 DHX32 DIAPH1 DICER1 DIP2C DKC1 DLG2 DLG5 DLGAP4 DLK1 DNAH5 DNAI4 DNAJA1 DNAJA2 DNAJB1 DNAJB9 DNAJC1 DNAJC12 DNAJC3 DNM3 DNMT3A DNPEP DOCK10 DPP6 DPYSL2 DSP DST DSTYK DYNC1H1 DYNC1I2 DYNLT3 EAF1 EBAG9 ECPAS EDARADD EDEM1 EDEM3 EDN3 EEF1A1 EEF1A2 EEF1B2 EEF1D EEF1G EEF2 EFNA5 EFR3A EFR3B EHBP1 EIF1 EIF1B EIF2A EIF2S3 EIF3A EIF3C EIF3D EIF3E EIF3H EIF3L EIF3M EIF4A2 EIF4B EIF4EBP1 EIF4G3 EIF4H EIF5A2 ELAVL4 ELMO1 ELMO2 ELOVL5 ELP4 EMC2 EMC4 EMC7 EMP2 ENAH ENDOD1 ENO1 ENO2 ENPP5 ENTPD3 EPAS1 EPB41L1 EPB41L4A EPHX1 EPRS1 ERICH5 ERLIN1 ERO1B ERP29 ERP44 ERRFI1 ESD ESR1 ESYT1 ETFDH ETNK1 EXOC1 EXOC2 EXOC5 EXOSC6 EXPH5 FADS2 FAM117A FAM13A FAM162A FAM171B FAM222A FAM222B FAM234B FAM3C FAM47E-STBD1 FAM76A FAM8A1 FANCF FAT1 FAU FBXO16 FBXO17 FBXO3 FBXO30 FBXO33 FBXO45 FBXO7 FBXO8 FEM1B FFAR1 FFAR4 FGD4 FGF14 FGFR1OP2 FICD FKBP1A FKBP2 FKBP4 FLOT1 FMN2 FNIP1 FNIP2 FOCAD FOXJ3 FOXN3 FOXO3 FTH1 FTL FXR1 FXYD2 FXYD6-FXYD2 FYN G3BP1 G3BP2 G6PC2 GABBR2 GAD2 GADD45A GALNT1 GALNT10 GAPDH GCC2 GCGR GCNT4 GCSH GDAP1 GDAP2 GDE1 GDF15 GDI2 GEM GFOD1 GHITM GID8 GJD2 GLCCI1 GLG1 GLIS2 GLIS3 GLOD4 GLT8D2 GNA13 GNAO1 GNAQ GNAS GNG4 GNPDA1 GOLGA4 GOLGA7 GOLGA8A GOLGB1 GOLM2 GOLPH3L GPAT4 GPM6A GPRASP3 GPRIN3 GPSM1 GPX2 GPX3 GRAMD1A GRB10 GREB1 GREM1 GREM2 GRIA4 GRIP2 GRK3 GRSF1 GSE1 GSN GSTO1 GTF3C1 GTPBP2 GYG1 H2AZ1 H3-3A H3-3B HABP4 HACD3 HADH HAPSTR1 HAX1 HBP1 HDAC9 HDLBP HECA HECTD1 HELB HERC2 HERPUD1 HHATL HIGD1A HILPDA HINT1 HINT3 HIPK2 HIPK3 HIVEP2 HLA-E HLF HLTF HM13 HMGN2 HNRNPA1 HNRNPA2B1 HNRNPC HNRNPH1 HOOK1 HOPX HPN HPS4 HS6ST1 HS6ST3 HSD17B12 HSD17B4 HSP90AA1 HSP90AB1 HSP90B1 HSPA13 HSPA1A HSPA1B HSPA5 HSPA8 HSPA9 HSPD1 HSPE1 HSPH1 IAPP ICA1 ICE1 ID1 ID2 ID3 ID4 IDS IER3 IFIT1 IFNGR1 IGBP1 IGF1R IGF2 IGF2R IGFBP5 IGSF1 IL13RA1 IL20RA IL6R IL6ST ILRUN IMP3 INPP5F INS INS-IGF2 INSIG1 INSM1 IPO7 IQGAP1 IQSEC1 IRAK1 IRF2BP2 IRF2BPL ISCU ISOC1 ITGAV ITGB1 ITM2B ITPK1 ITPR2 ITPR3 ITPRIPL2 ITSN2 JAK1 JAZF1 JKAMP JMJD1C JMY JUND KAT2B KAT6B KATNAL1 KCMF1 KCNH2 KCNJ11 KCNK16 KCNK17 KCTD6 KDELR1 KDM3A KDM7A KDSR KIAA0408 KIDINS220 KIF13A KIF1A KIF21A KIF5A KIF5B KIF5C KLF10 KLF13 KLF7 KLF9 KLHDC10 KLHDC8A KLHL12 KLHL2 KLHL21 KLHL24 KLHL28 KLHL42 KMT2C KPNA1 KPNA3 KPNA4 KPNA5 KPNA6 KREMEN1 KRTCAP2 KTN1 LAMP2 LAMTOR3 LANCL1 LAPTM4A LAPTM4B LARP1 LDHB LDLRAD4 LDLRAP1 LIMCH1 LIMS1 LIN7C LIPH LMAN1 LMBRD2 LMO1 LMO2 LMTK2 LNPK LONP2 LONRF2 LPIN1 LRIG1 LRPPRC LRRC42 LRRC4C LRRC58 LRRC75A LRRC8B LRRN3 LRRTM3 LSAMP LSM12 LSM14A LTAP1 LTN1 LUC7L2 LYRM2 LYRM7 LYSMD2 MADD MAFA MAFB MAFG MAGED1 MAL2 MAML3 MAN1A2 MAN1C1 MANF MAP1A MAP1B MAP1LC3B MAP2 MAP3K2 MAP6 MAPRE1 MAPRE2 MAPT MARCHF6 MARCKS MARF1 MARK1 MAST3 MAST4 MAT2A MATR3 MBD2 MBP MCC MCMBP MCTP2 MCUB MDH1 MDH2 ME1 MECP2 MEF2D MEGF9 MEIS1 MEIS2 MGAT4A MIA2 MID1IP1 MIER1 MIF MIS18BP1 MKLN1 MKNK2 MKRN2 MLEC MLLT11 MLXIPL MMACHC MMRN1 MNX1 MOB1B MORF4L2 MOSMO MOSPD2 MPHOSPH8 MPP1 MPZL3 MRAP2 MRFAP1 MRNIP MRPL34 MRPL42 MRPL50 MRPS18B MSI2 MSMO1 MSN MT-ATP6 MT-ATP8 MT-CO1 MT-CO2 MT-CO3 MT-CYB MT-ND1 MT-ND2 MT-ND3 MT-ND4 MT-ND4L MT-ND5 MT-ND6 MT1E MT1F MT1X MT2A MTCL3 MTDH MTHFD2 MTMR2 MTMR6 MTPN MTR MTSS1 MTURN MTUS2 MXI1 MXRA7 MYCBP2 MYDGF MYH14 MYLIP MYO1D MYO3A MYT1L MZT2B N4BP2L2 NAA20 NAA30 NAA50 NAALADL2 NABP1 NACA NALF1 NANOS1 NAP1L1 NAPA NARS1 NAV2 NBEA NBEAL1 NBPF12 NCALD NCKAP1 NCOA3 NCOA4 NCOR2 NDRG1 NDRG4 NDUFB9 NEBL NECAB1 NECTIN3 NEFM NEO1 NEU1 NEUROD1 NEXMIF NF2 NFE2L1 NFE2L2 NFIA NFIC NFIL3 NGRN NHERF1 NIBAN2 NIN NIPAL3 NISCH NKX2-2 NKX6-1 NLK NLRP1 NME7 NMNAT2 NMRK1 NOC2L NOL3 NOL7 NONO NOP53 NPM1 NPTX2 NPY NQO1 NR0B1 NR1D1 NR1D2 NR3C1 NRDC NSA2 NSF NSG1 NT5DC1 NTNG1 NTPCR NUAK1 NUB1 NUCB2 NUCKS1 NUDT19 NUDT21 NUDT3 NUDT9 NUS1 OAZ1 OCIAD1 OCIAD2 OLA1 OLFM1 ONECUT2 OPA1 OPRD1 OPTN OSBPL8 OSGIN2 OSTC OSTM1 OTUD3 OTULINL OXA1L OXR1 P2RY1 P4HB PABPC1 PABPC4 PAFAH1B1 PAFAH1B2 PAIP2 PAIP2B PAK3 PALM2AKAP2 PALS1 PAM PAN2 PAPSS2 PARD3 PARM1 PARVB PATL1 PAX6 PCBP1 PCDH7 PCGF5 PCLO PCM1 PCMT1 PCMTD1 PCP4 PCSK1 PCYOX1 PDCD4 PDE3A PDE4DIP PDE8B PDIA3 PDIA4 PDIA6 PDLIM1 PDLIM5 PDX1 PDXK PDZD2 PDZD8 PEBP1 PELI1 PEMT PEPD PER3 PERP PEX5L PFDN5 PFKFB2 PFN2 PGAM1 PGBD5 PGK1 PGRMC1 PGRMC2 PHACTR2 PHC2 PHF1 PHYH PI4KA PIAS1 PIK3C2A PIKFYVE PIM3 PIP4P2 PIPOX PIR PITHD1 PITPNC1 PJA2 PKIB PKNOX1 PKP2 PLAGL1 PLCB4 PLCH2 PLCL2 PLCXD3 PLEKHA6 PLEKHB2 PLEKHM2 PLEKHM3 PLOD2 PLPP5 PNMA2 PNPO POLR1D POLR2J3 PON2 PON3 POR PPDPF PPIB PPID PPL PPM1A PPM1E PPM1H PPM1L PPP1CB PPP1R1A PPP1R2 PPP2CB PPP2R2C PPP2R5A PPP2R5C PPP6R3 PPT1 PRDM4 PRDX1 PRDX3 PRDX5 PRELID3B PREPL PRG4 PRICKLE1 PRKACB PRKCA PRMT2 PRPF19 PRR15L PRRC2B PRSS23 PRUNE2 PRXL2A PSAP PSAT1 PSD3 PSIP1 PSMA1 PSMB1 PSMB4 PSMB5 PSMB7 PSMC1 PSMC6 PSMD1 PSMD11 PSMD7 PSMF1 PTAR1 PTBP3 PTDSS1 PTEN PTGES3 PTPN1 PTPN11 PTPN3 PTPN4 PTPRJ PTPRK PTPRN PTPRN2 PURA PURB RAB10 RAB11FIP1 RAB11FIP5 RAB12 RAB15 RAB18 RAB1A RAB21 RAB22A RAB29 RAB31 RAB33B RAB39B RAB3IP RAB5A RAB6A RABGAP1L RABGGTB RACK1 RAD23B RAD50 RAI1 RALGDS RANBP2 RANBP6 RAP1GAP2 RAP1GDS1 RAP2C RAPGEF1 RAPH1 RASA4 RASA4B RASD1 RASGEF1B RASGRF1 RASGRP1 RASSF6 RB1CC1 RBBP4 RBBP8 RBFOX2 RBM27 RBP4 RC3H1 RC3H2 RCAN2 RCAN3 RCBTB1 RCBTB2 RDH10 RDH11 RDH14 RDX REEP5 REPIN1 REPS1 RERE RGL1 RGPD5 RGPD6 RGS16 RGS2 RGS9 RHBDD2 RHEB RHOBTB3 RHOQ RHOXF2 RHOXF2B RIMKLA RIN2 RIOX2 RIPOR1 RLIM RMND5A RNF103 RNF13 RNF130 RNF157 RNF168 RNF187 RNF2 RNF38 RNF6 RO60 ROBO1 ROBO2 ROCK1 ROR1 RORA RORB RPA1 RPH3AL RPL10 RPL11 RPL12 RPL13 RPL13A RPL14 RPL15 RPL17 RPL17-C18orf32 RPL18 RPL18A RPL19 RPL21 RPL23 RPL23A RPL24 RPL26 RPL27 RPL27A RPL28 RPL29 RPL3 RPL30 RPL31 RPL32 RPL34 RPL35 RPL35A RPL36 RPL36A RPL36AL RPL37 RPL37A RPL38 RPL4 RPL41 RPL5 RPL6 RPL7 RPL7A RPL8 RPL9 RPLP0 RPLP1 RPN2 RPS10 RPS10-NUDT3 RPS11 RPS12 RPS13 RPS14 RPS15A RPS16 RPS17 RPS18 RPS19 RPS2 RPS20 RPS21 RPS23 RPS24 RPS25 RPS26 RPS27 RPS27A RPS28 RPS3 RPS3A RPS4X RPS4Y1 RPS5 RPS6 RPS7 RPS8 RPS9 RPSA RRAGA RRAGC RRAGD RSL24D1 RSU1 RTCA RTCB RTL6 RTN4 RUFY3 RUNX1T1 RWDD2B RXRG S100A6 SALL2 SAMD11 SAMD12 SAR1A SAR1B SARAF SAYSD1 SBDS SBNO1 SC5D SCARB2 SCD SCD5 SCG2 SCG3 SCG5 SCGB2A1 SCGN SCN1B SCOC SDC2 SDC4 SEC11C SEC22B SEC23B SEC31A SEC61A1 SEC61B SEC61G SEC62 SEC63 SEL1L SELENOF SELENOS SELENOW SEMA4D SEMA5A SEMA6A SEMA6D SENP5 SEPTIN3 SERBP1 SERINC1 SERINC3 SERP1 SESTD1 SET SETBP1 SETD7 SETX SEZ6L SF3B5 SFTPA1 SGCB SGIP1 SGMS2 SGPP1 SH3BGRL SH3BGRL2 SH3GL2 SHISAL1 SHISAL2B SHOC2 SHOX SHTN1 SIAH1 SIL1 SIM1 SIPA1L2 SIX2 SIX3 SKIC3 SKIL SLAIN2 SLC11A2 SLC16A9 SLC17A6 SLC18A2 SLC1A4 SLC24A2 SLC25A24 SLC25A3 SLC25A34 SLC25A36 SLC25A5 SLC25A6 SLC26A2 SLC29A1 SLC2A1 SLC2A13 SLC30A1 SLC30A7 SLC30A8 SLC33A1 SLC38A2 SLC39A14 SLC39A9 SLC3A2 SLC43A2 SLC44A1 SLC4A10 SLC4A7 SLC6A17 SLC6A6 SLC7A2 SLC7A5 SLC7A8 SLC8A1 SLCO1A2 SLCO5A1 SLK SLU7 SLX4IP SMAD7 SMAD9 SMAP1 SMCO4 SMG7 SMIM26 SMIM29 SMU1 SNRPN SNX10 SNX27 SNX29 SNX3 SNX9 SOBP SOCS2 SOCS7 SOD1 SOD2 SORL1 SOWAHC SOX4 SPAG9 SPCS2 SPCS3 SPECC1L SPEG SPIN1 SPINT2 SPIRE1 SPOPL SPP1 SPRYD3 SPTBN1 SQSTM1 SRD5A1 SREBF1 SRGAP2 SRGAP2B SRGAP2C SRPRA SRPRB SRSF11 SRSF3 SRXN1 SSR1 SSR3 SST SSU72 ST13 ST3GAL5 ST6GAL1 STAG2 STAT3 STBD1 STK24 STMN2 STMP1 STRBP STRN3 STT3A STX1A STX3 STXBP1 STXBP5 STXBP5L SUGT1 SUMO3 SUPT16H SURF2 SURF4 SUSD4 SUSD6 SVIP SYBU SYF2 SYNE2 SYNGR4 SYNJ2BP SYNM SYT11 SYT13 SYT14 SYT16 SYT4 SYT7 SYVN1 TAB2 TAF3 TAF9 TAGLN2 TAGLN3 TANC2 TAOK1 TARS1 TAX1BP1 TBC1D15 TBC1D22A TBC1D24 TBC1D4 TBC1D5 TBCC TBL1XR1 TBPL1 TCAF1 TCAF2 TCEA1 TCF4 TCF7L2 TCP1 TECR TEF TENT5C TERF2 TERF2IP TESPA1 TFCP2L1 TFF3 TFRC TGFBR1 TGFBR3 TGM2 THAP5 THBD THRAP3 TIAL1 TIMP2 TIPRL TKT TLE1 TLE5 TLK1 TM9SF2 TMBIM4 TMCC1 TMCC3 TMED10 TMED2 TMED3 TMED4 TMED6 TMED7 TMEM106B TMEM109 TMEM123 TMEM126B TMEM132A TMEM132B TMEM144 TMEM150C TMEM167A TMEM179 TMEM181 TMEM209 TMEM245 TMEM33 TMEM37 TMEM38B TMEM41B TMEM59 TMEM64 TMEM65 TMEM87A TMOD1 TMOD2 TMTC3 TMX1 TNFAIP8 TNFRSF1A TNFRSF21 TNIK TNKS2 TNPO1 TNRC6B TNS1 TNS3 TOB1 TOGARAM1 TOM1L1 TOMM20 TOMM34 TOMM5 TOMM7 TOR1AIP1 TOR1AIP2 TOX4 TPD52 TPI1 TPM3 TPP1 TPPP TPPP3 TPR TPRG1L TPT1 TRA2A TRAM1 TRAPPC2 TRIB3 TRIM2 TRIM37 TRIM8 TRIM9 TRMT112 TRMT9B TRPM3 TSC22D1 TSHZ1 TSHZ2 TSHZ3 TSN TSPAN1 TSPAN13 TSPYL1 TSPYL5 TSTD2 TTC22 TTC3 TTC39C TTC7B TTL TTLL7 TTR TUBA1A TUBA1B TUBA1C TUBA4A TUBB TUBB2A TUBB2B TUFT1 TULP4 TVP23B TWSG1 TXLNA TXN TXNL1 TXNRD1 U2SURP UBA52 UBC UBE2B UBE2D3 UBE2H UBE2QL1 UBE3C UBE4A UBL3 UBQLN1 UBQLN2 UBR2 UBXN1 UBXN4 UCHL1 UFL1 UGCG UGDH UHMK1 ULK1 UNC5B UNC5D UNC80 UQCC2 UQCRB USP1 USP11 USP12 USP14 USP22 USP9X UTRN VAPA VAPB VAT1 VAT1L VAV2 VDAC1 VDAC2 VEGFA VEGFB VGF VKORC1 VLDLR VMA21 VMP1 VOPP1 VPS11 VPS13C VPS35 VPS37A VPS37C VRK3 VTI1B VWA5A VWDE WAC WARS1 WASF2 WASF3 WASHC2C WASL WBP11 WBP2 WDR17 WDR33 WFS1 WHAMM WIPF3 WLS WNT4 WSB1 WSB2 WSCD2 XBP1 XPC XPOT XPR1 YARS1 YBX1 YIPF1 YIPF5 YME1L1 YPEL2 YWHAE YWHAG YWHAQ YWHAZ ZBED11 ZBED3 ZBTB20 ZBTB33 ZBTB38 ZBTB4 ZC3H3 ZC3H6 ZCCHC14 ZCRB1 ZDHHC2 ZFAND5 ZFAND6 ZFHX3 ZFP36L2 ZHX3 ZKSCAN1 ZMAT3 ZMIZ1 ZNF121 ZNF165 ZNF280B ZNF286A ZNF292 ZNF385D ZNF395 ZNF451 ZNF483 ZNF503 ZNF516 ZNF518B ZNF652 ZNF697 ZNF746 ZNF770 ZNF853 ZNF91 ZNRF2 ZRANB1 ZZZ3

Column: 41467_2024_46525_MOESM5_ESM.xlsx-sheet1-Unnamed_0
Genes (772): A1CF ABCA2 ABCB1 ABCC8 ABCC9 ABHD15 ABHD2 ACLY ACSL1 ACTG1 ADAMTSL2 ADAMTSL3 ADCYAP1 ADGRA1 ADGRG1 ADGRG5 ADGRL2 ADGRV1 AEN AGO3 AGPAT2 AHR AK4 AKAP12 AKAP13 AKAP9 AKT3 ALDH1A1 ALDH2 ALPK3 AMFR AMOTL1 ANK3 ANKRD36 ANXA4 APBA1 APLP1 APLP2 APMAP APOBEC2 APOH APOL2 APP AQP3 ARFGEF3 ARHGAP5 ARHGEF28 ARHGEF3 ARID1A ARID1B ARID4B ARNT2 ARSJ ARSL ARX ASTN2 ATP2A3 ATP8A1 ATP9A ATP9B ATRX ATXN3 ATXN7L3B B2M B3GALNT1 BAG1 BAZ2B BBX BCAS4 BEST1 BHLHE40 BHLHE41 BICC1 BLCAP BLOC1S6 BMERB1 BMF BMP5 BMPR1B BPHL BPTF BTG2 BTG3 BUB3 C11orf96 C12orf75 C5orf63 C6orf58 CABP7 CACNA1A CACNA1C CACNA1D CACNA1H CACNA2D1 CACNA2D3 CADPS CALB1 CALY CAMK2N1 CAPNS1 CAPZB CARD11 CARTPT CASR CBFB CCDC198 CCDC9B CCPG1 CD44 CD59 CD81 CD9 CD99 CDC42BPA CDCP1 CDH10 CDH17 CDKN1A CEMIP2 CEP126 CFAP54 CFLAR CHD9 CHGB CHN2 CHRM3 CHST9 CIROZ CLK1 CLU CMTM8 CNTNAP5 COMMD6 CORO2A COTL1 COXFA4L3 CPB1 CPE CPVL CREBRF CRIP2 CSGALNACT1 CSRP1 CST3 CTDSP2 CTDSPL CTTNBP2 CUX1 CXXC4 CYP3A5 CYSLTR1 DAAM1 DALRD3 DAPK1 DDC DDR1 DDX17 DENND2B DEPP1 DEPTOR DIRAS3 DMD DOCK6 DOCK7 DPYD DPYSL3 DSC2 DSG2 DST DSTN DTNA DUSP1 DYNC1I1 ECHDC2 EEF1A1 EFNA5 EFNB3 EGR1 EGR2 EGR3 EGR4 EHBP1 EHF ELAVL4 ELF3 ELL2 ELMO1 ELP4 EMC10 EMP2 ENTPD2 EP300 EPB41L2 EPS8L2 ETV1 EZR F10 FABP5 FADS2 FAM117A FAM13C FAM241A FBLIM1 FBXO25 FBXO32 FBXO9 FCAR FEV FFAR1 FGB FGD4 FGF13 FGF23 FGFR1 FKBP1A FKBP1B FKBP9 FNDC3B FNIP2 FOS FOSB FOXP2 FRK FSIP2 FTH1 FTL FTO FURIN FUT8 FXYD2 FXYD3 FXYD5 FXYD6 FXYD6-FXYD2 FZD3 G6PC2 GABARAP GAD2 GAS2 GBP3 GC GCNT3 GFOD2 GIPR GLCCI1 GLRX GLT8D2 GNAI1 GNAS GNG10 GNG12 GNG4 GNG5 GOLGA4 GOLGB1 GPC6 GPM6A GPX2 GRAMD1B GREM1 GRIA3 GRINA GSE1 GSN GSTM2 GTF2I H1-10 H1-4 H2BC21 HADH HDAC9 HEPACAM HGD HIF3A HLA-A HMGN2 HMGN3 HNF4A HNRNPA1 HNRNPA2B1 HNRNPA3 HNRNPH1 HSD17B11 HSP90AA1 HSPB1 HYCC2 IAPP ID1 ID2 ID3 ID4 IDH1 IDS IER2 IFIT1 IGFBP7 IKZF2 IL17RB IL1RAP IL20RA IL6ST INPP4B INPP5F INSR IRF2BP2 IRGQ ISL1 ITGB1 ITM2B ITM2C JMJD1C JMY JUN KANK1 KANSL1 KCNA5 KCNG1 KCNH2 KCNH6 KCNJ15 KCNJ3 KCNJ8 KCNMB2 KCNT2 KCTD12 KCTD20 KDM7A KIAA0040 KIAA0319 KIAA0408 KIAA1328 KLF6 KLF9 KLHL42 KMT2A KMT2C KPNA5 LAMA5 LAPTM4B LDLRAD4 LDLRAP1 LIMCH1 LIMS1 LIPH LITAF LMCD1 LMO3 LMO7 LMTK2 LONRF2 LRCH2 LRCH3 LRP1 LRP12 LRP5 LSR LTBP3 LTBR LUC7L3 MACF1 MACROH2A1 MAF MAGI1 MAN1A1 MAN1C1 MAP1B MAP2 MAPK8IP2 MARCKSL1 MBOAT4 MDFIC MDK MDM4 MEIS1 MEIS2 MGAT4A MIA2 MIB2 MID1 MIDN MIPOL1 MIS18BP1 MLIP MLLT3 MLPH MLXIP MMRN1 MORC4 MR1 MRNIP MS4A8 MT-ATP6 MT-ATP8 MT-CO2 MT-CO3 MT-CYB MT-ND1 MT-ND2 MT-ND3 MT-ND4 MT-ND5 MT-ND6 MT2A MTURN MUC13 MUC3A MVP MYH9 MYO10 MYO1B MYRF NAV1 NBEAL2 NBL1 NCALD NCKAP1 NCOA1 NCOA7 NEDD4 NEURL1 NFATC2 NFE2L1 NFE2L2 NFIA NFIB NHERF1 NHSL1 NIPBL NKTR NKX2-2 NLRP1 NNMT NOPCHAP1 NOSTRIN NPC2 NPDC1 NPFFR2 NPIPA1 NPIPB12 NPIPB5 NPNT NPTN NQO1 NR0B1 NR4A1 NR4A2 NTRK2 NUDT2 OCLN ODF2L OGA OPHN1 OR5AS1 ORAI2 ORC6 OXA1L PAM PARM1 PATJ PAX6 PBX1 PBX3 PBXIP1 PCDH10 PCDH17 PCDH9 PCLO PCM1 PCMTD1 PCSK1 PCSK1N PCSK2 PCSK7 PDE3A PDE4DIP PDK3 PDK4 PDLIM4 PDX1 PDXDC1 PEAK1 PEG10 PFKP PGR PHIP PIGN PIPOX PISD PITPNC1 PKIB PLCXD3 PLD1 PLEKHB1 PLIN2 PLIN3 PLK2 PLPPR4 PLS3 PLXNA3 PLXNB1 PLXNB2 PNISR PNMT PNN POLE2 POLR2J3 PON3 PPARA PPM1B PPP3CA PPY PREX2 PRG4 PRKACB PROCR PRRC2B PRRC2C PRRG3 PRSS2 PRSS23 PSG2 PTGFR PTMA PTP4A1 PTP4A3 PTPRF PTPRG PTPRK PTPRN2 PURA PXK PYCR1 PYGO1 QDPR QPCT RAB33B RABGAP1L RAD21 RALYL RANBP2 RAP1B RAP1GAP RAP1GAP2 RAPGEF4 RASD1 RASEF RASSF7 RBBP8 RBFOX3 RBP1 RCAN3 REEP3 REL REV3L RGS1 RGS2 RGS4 RHOB RHOBTB3 RIMS2 RIN2 RNASE4 RNASEH2C RND3 RNF157 RNF181 RNF2 RNF213 ROBO1 RPAP2 RPL13A RPL14 RPL23 RPL23A RPL24 RPL34 RPL6 RPL7 RPLP1 RPS12 RPS20 RPS23 RPS27A RPS6KA3 RSF1 RTL6 RTN1 RUSC1 RXYLT1 S100A10 S100A11 S100A6 SAMD11 SAMD5 SCD5 SCG2 SCG3 SCG5 SCGB2A1 SCIN SCN2A SCN3B SCN9A SDK1 SEC11C SEC24D SELENBP1 SELENOM SELENOW SEMA3E SERPINA1 SERPINB9 SERPINE2 SERTM1 SESTD1 SEZ6L2 SFPQ SFT2D2 SH3BGRL2 SH3KBP1 SH3PXD2A SH3RF1 SHISAL2B SLC16A7 SLC18A2 SLC2A13 SLC35E3 SLC40A1 SLC43A2 SLC44A4 SLC4A10 SLC4A4 SLC6A17 SLC6A4 SLC7A14 SLC7A2 SLC8A1 SLITRK6 SMAD5 SMAD9 SMARCA2 SMG1 SMIM24 SMOC1 SMYD5 SNAP25 SNX10 SOD2 SORBS2 SORD SORL1 SOX4 SP100 SPA17 SPATS2L SPC25 SPG7 SPIDR SPINK1 SPINK9 SPOCK1 SPPL2A SPPL2B SPRYD3 SPTB SPTBN1 SPTSSB SQSTM1 SREK1 SRRM2 SRSF11 SSTR1 SSX2IP STAT4 STK24 STMN1 STMN2 STXBP6 SUCNR1 SUPT5H SVOP SYNE1 SYNE2 SYNPO2 SYNRG SYT13 SYT16 SZT2 TAGLN3 TAOK1 TBC1D24 TBC1D8B TBCC TBL1X TDP2 TENM2 TENT5A TFPI THSD7A TIMP2 TJP2 TM4SF1 TM4SF4 TMED6 TMED8 TMEM130 TMEM144 TMEM160 TMEM164 TMEM176A TMEM176B TMEM245 TMEM45A TMEM45B TMEM47 TMEM59L TMEM86B TMOD1 TMSB10 TNFAIP8 TNFRSF11B TNRC6A TOX TP53I13 TPH1 TPT1 TRIM2 TRIM56 TRIOBP TRMT9B TSPAN13 TSPAN3 TSPAN8 TSPYL4 TSTD2 TTC3 TTLL7 TTN TTR TUBB2A TUBB2B TUSC3 TUT4 TXNIP TYSND1 UBR4 UCHL1 UGDH UGT2B4 UNC80 USH1C USP53 USP8 VGF VIL1 VMP1 VWA5B2 WDPCP WDR59 WLS WNK1 WNK2 XPR1 YIPF4 YPEL2 ZBED11 ZBTB20 ZFAND5 ZFP36 ZNF302 ZNF445 ZNF503
